Gene lists read by software from the paper's tables and supplementary files (Rummagene). Names were converted to human gene symbols, whatever the organism studied; row order is not kept.

Genes (23): RIPK3 MAPK3 NINJ1 TNF NLRP3 XIAP TUG1 CASP8 PYCARD AIM2 CASP6 CASP1 MAPK1 CDK1 DNM1L FADD ZBP1 RIPK1 MEFV NFS1 IFNG STING1 SAMHD1
Column: fcell-13-1619002.nxml-TABLE_1-Gene

Paper: PMC12222123
